Gene lists read by software from the paper's tables and supplementary files (Rummagene). Names were converted to human gene symbols, whatever the organism studied; row order is not kept.

Genes (60): SOCS2, S100G, UPK3BL1, CAPG, AQP5, UPK1B, MUC4, PTGR1, AHNAK, LGALS3, FFAR4, KRT13, ANXA2, ECM1, TACSTD2, LY6G6C, MAL, CAV1, SERPINB2, ALCAM, ANXA1, S100A14, CLDN3, MFGE8, KRT7, PTGS2, C19orf33, PDLIM1, LMO7, C6orf15, GABRP, KRT15, LTF, CD44, KRT4, FOXQ1, GPRC5A, UPK3BL2, KCTD14, PDLIM2, ALOX15, CWH43, KRT19, POLR2J3, CES1, PMM1, ADH7, ST3GAL4, PDZK1IP1, ANXA3, MALL, S100A6, PORCN, TSPO, CALML3, PMP22, TTC36, CLIC3, PLLP, ESD
Column: media-1.xlsx-Table_S1-Unnamed_1

Genes (62): OAT, RPL14, DCN, HSPA1A, KRT19, EPAS1, TACSTD2, IGFBP7, ZNF296, RPS18, SDC1, HSPA1B, ABI3BP, GSN, S100A16, EIF3F, PCOLCE, RPS4X, SGK1, KRT5, F3, HPGD, AQP3, PERP, ID1, DUSP1, RPS5, EMP1, FAM107B, TMEM176A, GSTM1, HES1, PRDX6, SAT1, TMEM176B, RPS2, ID2, JUNB, CDC42EP3, KRT17, SORD, FXYD3, KRT15, SH3BGRL3, S100A14, RPL13, PHLDA3, RPL4, CRLF1, UPK1B, RPL8, SFN, ICAM1, DAPL1, IER2, RPS3, COTL1, BCAM, PTN, HSPB1, ADH7, RPS8
Column: media-1.xlsx-Table_S2-Unnamed_6

Genes (169): FLNB, S100A4, COL17A1, DSG3, PROCR, PORCN, FOXQ1, KIF21A, ADAMTS1, LARGE1, CCND2, PITPNC1, TAGLN2, KIAA0040, MAT2A, OCLN, AEBP2, TACSTD2, LGALS7B, MGST3, LMO7, KRT15, JUP, KRT4, TRIB1, KRT17, MCU, BMP6, DAPL1, ABL2, MSN, FAT1, KLF5, CLDN4, DPYD, TANGO6, SH3PXD2A, CAV2, EDN1, GPD2, PDLIM5, ITGA6, ARPC2, SFN, MYO1E, CD109, TNFRSF12A, ZZEF1, STRN3, TSPO, LAMC2, TNFAIP8, S100A10, GCNT2, DNAJB1, PTPRZ1, PIEZO1, ANXA8L1, RAB11FIP1, PERP, HSPA1B, PHLDA1, CDKN1A, EPPK1, ACER3, ANXA8, LGALS3, AHNAK2, PLS3, AHNAK, KRT75, TPM1, PDLIM1, MBOAT1, WNT4, EXT1, KRT13, KRT6A, EMP1, CDC42EP3, CCDC3, CDH13, CAST, MAL, KRT19, IGFBP3, LRRFIP1, UPK3BL1, LY6D, ETS2, TJP2, RTN4, ITGB4, RBMS1, TRIM29, PDK1, PBX1, LGALS7, PLEC, S100A14, AHR, LRRFIP2, ROBO2, ITGB1, PLAUR, CAV1, ACTG1, SERPINB5, GOLIM4, NRG1, TMSB4X, ANXA1, ACTN4, ANXA2, CLIP4, ESYT2, KRT5, F5, FAM110C, KLF4, ADRB2, DSP, LMNA, IFFO2, FXYD3, MCL1, PABPC1, EZR, BAIAP2L2, RND3, ARID5B, CRIP2, CAVIN1, IGF1R, S100A6, CRIP1, PTGS2, PPP1R1C, KCNQ5, SH3D19, CLASP2, BARX2, CAPG, PTPN13, SERTAD2, GTF2H2, TSPAN5, DSC2, VSNL1, ATP2B1, CD44, TMTC2, KRT6C, TANC2, ALCAM, PHLDB2, DUSP6, KLF6, SH3RF1, KRT6B, AQP3, PPP3CA, KRT14, HSPB1, PPP1R14B, TIPARP, DST, KRT7, HBEGF
Column: media-1.xlsx-Table_S4-Unnamed_1

Genes (325): LRRFIP1, MYO6, EIF4G2, LY6E, SAMHD1, S100A10, IKZF2, LGALS3, ARLN, KRT8, ACADL, GPRC5A, TALDO1, MAP1LC3A, HMGCR, TSPAN1, AHR, CRYBG2, ATP2B1, AVPI1, PDE4D, TPPP3, QSOX1, MYL6, ANXA5, AFDN, CYP2A6, LYZ, OVOL1, TSPAN2, ABLIM1, ESD, ACTG1, AQP5, PPP2CA, DOCK11, KRT6A, IL18R1, ANXA1, MXD1, NEBL, SH3GLB1, LGALSL, HSPA1A, EMP1, EPCAM, SHISA5, FBXW10, PSCA, JUP, MMP15, CXCL16, CAPZA2, LTF, MGST1, CRIP2, HSPB1, TSPAN8, PMM1, CWH43, CAV1, GABRP, JUND, AREG, NIBAN2, FOXQ1, MBOAT1, GPR137B, MUC16, TSPAN5, AKR1B1, FMO3, GALNT7, KRT6B, TNFRSF21, KRT7, SLC6A14, OSTF1, GCNT2, LURAP1L, CALML3, ADAM28, ALDH1A1, TCIM, PGLYRP1, CLDN23, FAM3D, DSC2, ALOX15, ACADM, S100A16, CTNNB1, LYPD2, SERPINB1, IGFBP5, CMPK1, CRADD, PPP3CA, GLTP, SLURP1, PKM, MCU, PDZK1IP1, CAV2, PDXK, RFK, CA5B, SAT1, ALCAM, ST3GAL4, CLIC1, WDR72, GPD2, PFN1, NUDT19, PMP22, SOCS2, SRI, YWHAH, CLIC4, SERPINB2, USP25, KLF12, MICU1, TRIM16, FABP5, MUC1, CDC42EP5, PIR, SELENBP1, KRT19, DSP, FBXW10B, S100G, PDCD10, PTPRJ, ACTR2, CAPG, ARPC5, UPK1B, BLNK, KRT6C, RNH1, LCOR, UPK3BL1, TMSB4X, TMBIM1, EDN1, MGST3, MAP2K3, AHNAK2, RAB25, CDC42EP3, ANXA2, CLIP1, HOPX, CDA, S100A11, MTUS1, KIRREL3, RHOA, CYP2A7, PDLIM2, TSPO, YPEL3, S100A14, TACSTD2, COXFA4, CMAS, WFDC2, MFGE8, PLS3, PLAUR, ANXA3, RBM47, ECM1, KLF2, KCTD12, CD9, CEACAM1, PPP1R2, AKR1C3, CES1, CLINT1, MAL2, ATP10B, FGFBP1, SH3D19, DHRS9, CTSC, GSTO1, KRT13, KCTD14, KRT18, PLAC8, CTSH, LDLR, CAPN5, ALDH3A1, ACTB, PTGR1, PPL, TMPRSS11D, TST, KRT23, RAC1, AHNAK, SPINT1, RAB11FIP1, CYP2B6, TAOK3, UNC13B, CD44, POR, TMC4, PTGS2, ATP6V0C, CLDN4, C19orf33, LMO7, CYBA, BAIAP2, DSG3, GCNT1, ADH7, PORCN, CRIP1, CALCB, TP53INP2, BSPRY, ARPC2, MYO5B, ARPC3, SERPINB5, EVPL, S100A13, LY6D, SPTSSB, IGFBP3, CSTB, MALL, EBP, CAPNS1, B4GALT5, F5, BMP6, GALNT3, ARF1, HLA-A, ANXA11, MAL, ZYX, SLK, SFTPD, TAGLN2, HSPA1B, LGALS7B, TMEM43, TXN, ERBB3, PLPP2, FFAR4, CHP1, PTPN13, MYH14, ELF3, ATRNL1, CLIC3, BACE2, EZR, PRR13, PDCD6IP, THSD4, CLDN7, ST14, C6orf15, LRRC26, ATP6V0E1, SPINT2, RHPN2, H3-3A, TTC36, CYP2A13, BARX2, CTSD, KRT80, CCND2, KRT4, IFIT1B, LGALS7, SCEL, CD24, EPHA2, IFFO2, PDLIM1, NUPR1, OSBPL3, CYB5A, CD2AP, GOLM1, USP6NL, S100A6, IFIT1, LMNA, CXCL17, CRB3, PAQR8, PHLDA1, ALAS1, C1orf116, CLDN3, ADGRE5, ACER3, IER5, PDLIM5, OCLN, KRT15, SLC16A11, FLNB, EMP2, PTTG1IP, LY6G6C, STK39, MUC4, MYOF
Column: media-1.xlsx-Table_S5-Unnamed_1

Genes (491): ITGA6, DNAJA1, RPS28, CKS1B, SLIRP, RBM39, HNRNPA3, ATP5MK, WDR43, CA12, USP10, BAG2, CYCS, HSP90AB1, ACAP2, BCL11A, TOP2A, RPL27A, NQO1, BOLA3, C12orf75, GLRX5, PAK2, SNRPB, AKR1C1, METTL5, CBX1, MRPL12, RPS12, CCDC34, MTRFR, TKT, MRPS12, PA2G4, CCT4, MRPL55, PFDN4, NUCLEOLIN, PSMA3, SNRPF, FBXO27, PDIA3, ADISSP, ZC3H8, H2AZ2, SNRPD3, GAPDH, HNRNPC, CHCHD2, PTMA, SESN3, SIGMAR1, TOMM40, MRPS26, C9orf78, GCLC, RPL37A, MRPL52, GPX4, TPR, RPS14, SNRPD2, GADD45GIP1, DEGS1, SINHCAF, TCEAL4, ANP32B, COA6, SPP1, CCT2, PAICS, EID1, RCN2, C8orf33, H1-4, EPCAM, RPL8, UQCRB, HNRNPM, RPS15A, DBI, UQCRC1, PRXL2A, APEX1, ESF1, SHTN1, RPS4X, CAVIN1, TFAM, NACA, RPS9, DIAPH2, EIF3K, MIF, TUBB4B, SUPT16H, ATP5ME, TUBB, PRPF4, NOL8, RAD21, NFE2L2, XRN2, GPNMB, GSTP1, GPI, PTGR1, NDUFAF8, TRMT10C, C1QBP, ATP5MF, TMEM14A, NDUFB9, FBL, ENO1, EEF1B2, BEX3, CTNNAL1, HSPD1, HSPA9, GTF3A, KTN1, COX5B, ZNF639, PSMD2, STOML2, ALDH3A1, SLC3A2, SSRP1, NUSAP1, RPF2, CXCL14, FKBP3, SOD1, RPLP2, RPL14, MAP1B, RPL27, DDT, BAZ1B, ALDH3A2, NME1, RPL10, TOMM20, TLN1, NTS, AHCY, CCT3, SMC3, CDK4, CKS2, RPL4, METAP2, NAA38, RPL10A, FSAF1, RANBP1, RPAP3, NOP56, EIF3J, RSRC1, NPM3, TMEM147, NUCKS1, ACTL6A, RPS13, IFI27L2, HINT2, HSP90AA1, SPARCL1, HMGB2, HACD3, PDCD5, ATP5MJ, HMGB1, PTGES3, MZT2B, GOLIM4, RPL5, SLC7A8, SLC25A6, ASPH, RBBP8, COX20, PNN, ATP5MC1, HNRNPR, DNPH1, LAMTOR4, PFN1, C1R, FLOT1, COX7B, GCLM, FAU, RPL18, PTMS, AKR1C3, SRSF2, MRPL51, FTH1, NDUFS8, RNF168, WNT5A, CNTNAP2, RPL7, PARP1, DKC1, RAN, SRP14, RPL11, TCEA1, SMC4, EIF2AK4, RPL34, CILK1, MRPL47, ATP5PF, NDUFAB1, CUTA, RPS3, CYC1, UCHL1, RPS5, APRT, RPL35, RPS6, CMSS1, MRPS18B, TTK, CNBP, FERMT1, MKI67, RPS26, RPS23, SEC62, ATP5F1D, COX6C, NOLC1, NIFK, EIF4EBP1, FLNA, RPL37, GSTM3, ADSS2, RPL32, PLD3, YBX1, CREG1, RPL13, DDX18, IFITM3, DNAJC19, CFAP97, KRT14, RPS20, SOX2, RPL12, DNMT1, TFRC, C19orf53, SCN9A, H1-10, NAXE, PLP2, DEK, UBAC1, TXN2, CKAP2, SIVA1, NOP58, RPLP0, RPL19, G6PD, PTHLH, SNRPE, NTRK2, STARD7, IFI16, BRIX1, KRT5, RWDD1, RPS3A, COX7C, IMPA2, SOST, ATP5F1B, FKBP1A, PHB2, EHBP1, COX6B1, RPL7A, PSMA4, AP2M1, SNX5, RPS19, ROMO1, CHORDC1, CCT6A, RPL24, TSPAN7, GPX2, FABP5, DNAJC9, AKR1C2, PRRC2B, PKM, RPL21, PEBP1, PGD, SQLE, RPL9, OLA1, RPL38, UBA52, PTDSS1, NDUFS5, SNRPG, C12orf57, LUC7L3, ALG3, PSIP1, RPL30, LAGE3, TPX2, PIR, PUM3, RPL23, ANP32E, H4C3, UBAP2, MPC2, KPNA2, RSL1D1, STMN1, PTTG1, GSTO1, TIMM13, EEF1AKMT4, POLR2H, ILF3, ABCF1, FADS1, DDX21, SFPQ, PFN2, RPL36, RBMX, PSMB6, NENF, RPL13A, CLTA, CISD1, OLFM1, TALDO1, SRSF3, ME1, MTIF2, ACAT1, SMC2, TUBA1B, DST, TMEM97, RACK1, CENPF, ENO2, DNAJC2, RPS18, RPS27A, METTL26, RPL15, ATP2B1, RPL6, PSMB7, RPS16, SNRPD1, RPS8, ATP5MC3, SNU13, KRT17, PPIB, FXR1, GLO1, ATP1B3, RPL28, PRDX1, NDUFB10, NDUFB2, RPL22, PRDX6, RPL18A, NEFL, NDUFB6, MTDH, DENR, VCP, TUBA1C, ZC3H15, IFI6, UTP23, TPI1, MT-ND4L, HMGB3, AKR1B1, TXNRD1, ESD, NIPSNAP2, RPL41, NPM1, COX5A, PFDN5, SNRPB2, DAPL1, RPS21, PRPF40A, DUT, RPL39, HNRNPA2B1, HINT1, BIRC5, PSMB4, BTF3, TBL1X, LSM2, RPS7, CENPX, RBM17, RPL31, RPL26, CHCHD10, MICOS13, NAP1L1, TAGLN2, NME4, UQCRH, YWHAE, RPS15, SET, NDUFA1, SSR2, RPLP1, RPL35A, NDUFS6, RPS11, TGS1, AKR1B10, CBR3, BANF1, PRDX2, CDK5RAP2, DDX24, CACYBP, PSMB5, COXFA4, TRA2B, DSTN, GSTM4, HSP90B1, PIGX, NCBP2AS2, H2AZ1, AFG3L2, RPS27, MRPL41, LSM5, CBR1, RPL22L1, SSB, POLE3, PARK7, PRKDC, ETFB, COX4I1, GPC3, U2SURP, GPATCH4, RPS24, ABCC5, SNRPC, RPL3, RPS2, LSM7, BNIP3, LDHB, LAPTM4B, ATP5F1E, SERBP1, FTL, RPL29, PSMB3, ENAH
Column: media-1.xlsx-Table_S8-Table_S8_Differentially_expressed_genes_in_hillock-like_human_tumor_cells_derived_from_scRNA-seq_data_related_to_Figure_4

Genes (493): KLF4, CCDC186, HLA-E, ARF6, PLEKHN1, A2ML1, RAB25, ANXA3, B4GALT5, CAPZB, DUOX2, EFHD2, RAB31, SLPI, RAB11FIP1, S100P, YPEL5, CASP4, PTTG1IP, RDH10, TAF13, JUP, SDCBP, GIPC1, TPM4, TMEM50A, ADIPOR1, BCL10, UPK1B, CXCL17, CYSRT1, CITED2, MXD1, TGFA, ARPC3, SLC16A3, TFF3, ECM1, FAM107B, CLDN1, ANKRD36C, CALML5, CRIP2, FOXC1, VAMP8, TMEM40, EMP1, STS, KRT4, ENPP4, MYO5B, FLII, SMIM22, CLEC2B, S100A9, EGLN3, MCL1, MAL2, DBNL, TCN1, PLAAT4, USP6NL, WASL, HBA2, PDLIM5, PLIN3, SYTL2, CLTB, GRN, RND3, ASAH1, SDC1, NDRG2, EPHX3, MARK2, PLAC8, FUT3, CMPK1, COXFA4L3, DAAM1, MACC1, PEA15, CAP1, APOL1, JUNB, LIPH, TRIM24, PTP4A2, STAT3, RHBDL2, PRDX5, SPRR2D, AHNAK, TAX1BP1, LEPROT, SAT1, SERPINB4, CTSS, GNG12, CLDN7, EHF, S100A16, CD59, CD82, CST6, PPP1CB, NFKBIZ, NOP10, CYB5R1, CXCL8, MSLN, IQGAP1, GRB2, CD9, PROM2, PLS3, S100A11, SEC31A, FUT6, SERPINB3, HBA1, MIDN, NPEPPS, SAMD9L, BACE2, LGALS3, SOD2, HS3ST1, ZFAND6, HOPX, SLFN5, VPS4B, ZNF185, UBE2D3, LCN2, AQP5, LLGL2, UGCG, RAB27B, GGT6, TM4SF1, KLF3, CXCL6, DLG1, GOLPH3, ANXA1, TMOD3, ABI1, CXXC5, TMEM154, NAMPT, CLIC3, ERO1A, LRRC8A, BCAT1, SDR16C5, TRIM29, GABRP, NUDT4, SMIM14, EPHA2, H2AC6, CYP4B1, KLF6, IL13RA1, MAP1LC3B, TMSB10, REXO2, MUC1, KRT16, LITAF, PRDM1, PITX1, DAPP1, VSIR, ARHGDIB, MYOF, VWA5A, NBL1, SAA1, LYN, LMO7, NR4A2, FAM3C, CTTNBP2NL, CEACAM1, CXCL1, TMPRSS11E, RAB6A, IER5, S100A12, PRSS27, PSCA, KATNBL1, SNX3, SCEL, IL36G, DYNLT1, CCNG2, NECTIN2, CNN3, GPR87, CSDE1, CD74, GPX1, MUC4, SACK1A, SCAMP2, DNAJB6, MYL12B, MBOAT2, SERPINB2, CLCA4, DENND2C, TTC9, NCCRP1, PDXK, ZFP36, SPRR2E, CD177, IRAG2, ATP6V1G1, TMSB4X, NDFIP2, DHRS3, ATP6V1D, CPEB4, GALNT3, CAPZA1, PLSCR1, CTSD, WFDC2, MAFF, AGR2, SORT1, SH3GLB1, GCNT3, RAC1, SULT2B1, ANKRD22, KRT78, CP, SDCBP2, TMEM59, ST6GALNAC1, CAMK2N1, ZNF750, TMEM45B, ST14, TIPARP, KLK10, DUSP1, TJP1, TMPRSS4, SPRR2A, ESYT2, FCHO2, ANXA11, ADGRF1, PARP9, ZDHHC13, PHLDA1, RHOV, SMIM5, SLC44A2, STING1, F3, ASS1, MAL, KRT19, TMBIM1, EPHB3, PPDPF, EPS8L2, PPL, MYL12A, MUC15, SQOR, SLC11A2, P4HB, SCP2, KLK11, BCAS1, S100A7, PRSS8, ACTB, CTNND1, TACC1, PDXDC1, RER1, BIRC3, SH3BGRL3, PRSS22, DHRS9, PSEN1, DSP, SH3KBP1, XBP1, KLK7, SPINK5, SASH1, CAB39, RBM47, SLC6A14, PICALM, KLK6, LYPD2, B3GNT3, HLA-DRB1, ANKRD12, GALNT1, EPS8L1, IRF1, MT-ATP8, GABARAPL2, CLDN4, NIBAN2, PHLDA2, CYBA, RANBP9, CSTA, AZGP1, USO1, QSOX1, TSPAN1, AFDN, TSPO, MAGI3, VWA1, ZFP36L2, CAST, RNF141, CEACAM5, FAM3D, FOXP1, GDF15, ELK3, OAS1, FNBP1L, KRT6A, CPPED1, WDR45B, USP53, ADAM28, MMP24OS, RHCG, SERPINB1, CNFN, DAZAP2, ATP8B1, CAPN2, MYO6, FAM114A1, SPRR1B, CFLAR, KRT23, KLF5, AQP3, TSPAN6, HBB, EZR, SLK, SPRR3, IL1B, AMOTL2, BHLHE40, ADAM9, CHMP4B, PLAT, SPRR1A, REEP3, TMBIM6, INPP4B, DUSP5, GALE, UBE2B, RNF11, ATP1B1, CEACAM6, SMAGP, H3-3B, ATOSA, GLUL, OPTN, AREG, RAI14, KRT31, FAM3B, LYPLA1, GNB2, SERINC2, LRRFIP1, RIOK3, IL1RN, GBP2, OSBPL3, LDAF1, H2AJ, LYPD3, GLTP, B2M, KRT13, GBP3, ETHE1, CD55, PIGR, SRD5A3, AKAP9, CSTB, S100A8, ARHGAP32, ERBB3, ARF1, MKNK2, LAPTM4A, CDKN2B, LNX1, MPZL2, BLCAP, HLA-DRA, TMPRSS2, CARHSP1, CAPN1, NFKBIA, GPRC5A, GRHL1, PTPN13, LRG1, EIF4G2, C19orf33, GNG5, CLIP1, TMPRSS11D, ELF3, RAP1A, NET1, DSC2, ITGB8, ITSN2, ARLN, CNDP2, RAB10, SPINT1, CTNNA1, ERRFI1, SERPINB13, PLBD1, LY6D, TOB1, SDC4, UGP2, HBP1, SAA2, BZW1, GALNT7, CHP1, C6orf132, ATP6V0B, CD24, BICDL2, S100A14, PHACTR4, PDZK1IP1, H1-0, TMC5, TACSTD2, HSBP1L1, FUT2, TPT1, LRP10, WDR1, CLINT1, ANXA2, KRT7, ALDH1A3, DEFB1, KRT80, C1orf116, RAB11A, CMTM6, NECTIN4, DUOXA1, CD46, PKN2, GPCPD1, VEGFA, TNIP1, HEBP2, SAMD9, TMEM79, GALNT5, SOX9, CST3
Column: media-1.xlsx-Table_S8-Unnamed_3

Genes (99): ATG9B, SPON2, LCNL1, PI3, CDKN1C, KLK14, GCNT3, CXCR1, TMPRSS13, SLC6A3, KLK7, FLG2, OTOF, TGM5, NOS3, TMPRSS4, SULT2B1, NFATC2, C6orf15, CMKLR2, DSG1, PNLIPRP3, HOPX, SLC6A14, GSDMA, SPRR2E, HYAL1, KIF26A, CRNN, KRT13, SPINK5, SPINK7, IGF2, CDSN, LYPD2, IL36RN, STRA6, RPTN, KRT16, CALML5, NKPD1, C12orf56, KRT27, ACKR3, TGM3, KCNE1, HAS2, CYP26B1, LGALS9C, RNF222, BMP6, EEF1A2, LSP1, SPRR2D, FLG, TCHHL1, KRT78, PTGDS, MPIG6B, KLK11, LCE3D, SLAMF9, AQP6, FLT1, SPRR1A, SPRR3, ALPP, ATP10B, KRT24, LY6G6C, LY6D, SLC28A3, SDR9C7, IGFL2, BEST2, PLA2G4F, MAL, KLK12, SBSN, CLDN17, ASPRV1, KLK10, SLC5A11, ANXA9, NCCRP1, SPRR1B, KLK5, IVL, COX6B2, BOLA2B, ASPG, KRT9, A2ML1, PGLYRP4, CEMIP, CEACAM5, GJB6, COL15A1, SMIM24
Column: media-1.xlsx-Table_S11-Unnamed_3

Paper: PMC11952405
